Paper: PMC2735641
Gene lists read by software from the paper's tables and supplementary files (Rummagene). Names were converted to human gene symbols, whatever the organism studied; row order is not kept.

Column: v1.xml-Table_1-Symbol
Genes (8): CXCL3, CXCL10, CXCL16, CCL7, CXCL11, CXCL6, CXCL1, CCL2
